Paper: PMC11425915
Source: Rummagene, which extracts columns of genes from supplementary tables. Genes are given as human symbols even where the study used another organism, and not in the table's order.

Column: ADVS-11-2404047-s001.docx-5-Linear_closest_gene
Genes (34): A1CF, ABCG2, CLNK, CPS1, GCKR, H4C3, HLF, HNF4G, IGF1R, INHBC, LRP2, MAP3K11, MLXIPL, NRG4, NRXN2, OVOL1, PDZK1, PKD2, PRKAG2, R3HDM2, RREB1, SFMBT1, SLC16A9, SLC17A1, SLC17A3, SLC17A4, SLC22A11, SLC22A12, SLC2A9, TMEM171, TRIM46, UBE2Q2, UNCX, WDR1
